Paper: PMC11635705
Gene lists read by software from the paper's tables and supplementary files (Rummagene). Names were converted to human gene symbols, whatever the organism studied; row order is not kept.

Column: mmc1.docx-1-geneID
Genes (81): ADCY5 ADGRA1 ADH1B ADRA1D ALX4 BAIAP3 BMP8B BSPRY BSX C1QTNF8 CABP7 CBFB CDH23 CDK4 CDK5R2 CDX2 CFC1B CLGN COMMD3 DLG4 DLX5 ECM1 ELAVL1 ERBB2 FAM181A FBXL16 FBXO7 FOXK1 GJB4 GPR20 HOXD3 HPCA IFI44L ISLR2 ITGA8 KCNH2 KCNJ12 KIF26B KNDC1 LCLAT1 LGI3 MPPED1 MYO18B MYO5B NEURL3 NPM1 NPPB NUAK2 OSR2 OTOP3 PAX9 PCDH20 PIGR PLEC PLPP3 PNMA8B PPP1R1B PRRT1 PTPRG RAB3C RAP1GAP RBFOX3 RNF123 SAMD11 SERINC5 SLC17A7 SLC2A13 SPNS1 SSUH2 STK24 SUN3 SYNGAP1 TECPR1 TOX2 TP73 TRPM8 UCKL1 VCAN ZNF316 ZNF487 ZNF93
